Paper: PMC8816719
Source: Rummagene, which extracts columns of genes from supplementary tables. Genes are given as human symbols even where the study used another organism, and not in the table's order.

Column: main.nxml--Gene_name; mmc11.xlsx-S3B_Protein_Annotation-Unnamed_1
Caption: three studies ((54, 55) and ours), we identified the set of 14 overlapping proteins (**Table 4**)  AGR2-interacting proteins overlapped in three independent studies ((54, 55) and ours)AGR2ATPBPDIA1ANXA2THIOGRP78PPIBCALXERP29PDIA3MDHMPPIAPRDX4PDIA6
Genes (14): TXN, HSPA5, PDIA6, AGR2, PRDX4, ANXA2, ATP5F1B, CANX, PPIA, MDH2, PDIA3, P4HB, ERP29, PPIB

Column: main.nxml--Protein_abbreviation; mmc11.xlsx-S3A_Comparison-Unnamed_7; mmc11.xlsx-S3B_Protein_Annotation-Unnamed_2
Genes (11): P4HB, PPIA, PDIA6, AGR2, HSPA5, ANXA2, ACAA1, PPIB, ERP29, PDIA3, PRDX4

Column: mmc11.xlsx-S3A_Comparison-Unnamed_1
Caption: Supplemental Data File S11
Genes (660): AGO2, STARD13, PFN1, CTNNA1, COPB2, U2AF2, LMNB1, CNOT1, NSDHL, COQ6, PGLS, PPA1, UBC, COG3, RPS4X, USP14, SFPQ, SPTA1, AURKAIP1, ANP32B, NSUN2, H3C13, PSMA5, KRT10, PHGDH, DIAPH1, NAA35, ALDH1A1, DDX18, MYL2, ATIC, POP1, RPS15, EIF3A, GCN1, CYRIB, UNC79, SEPTIN6, DYNC1H1, RPL28, HNRNPL, IPO5, ETF1, NFIA, ABCF1, GET4, ACAA1, SEPTIN9, LRRC59, EIF5A2, ACO2, PSMA2, IQGAP1, NOP56, LGALS1, ALDOC, XRCC6, WDR1, RAB5B, ARF1, ADSS2, SRM, TOP1, NDUFS7, ILF3, IPO4, ECPAS, MTAP, RPS3, GSTZ1, PSMD13, ARID1B, SCN8A, ARF5, DYNC2H1, RPL18, TTN, PARP1, PSMA7, HBB, TFG, H2AC1, FYCO1, RAB11B, DDX1, GLG1, PEBP1, HUWE1, SYNE1, AP2A2, RPS10, COL4A3, MRPL57, RAB3A, H2BC18, DYNLL2, TUBA1C, MYO15A, SPTBN1, PRPS1, LLGL2, COX7C, PCDHA8, HARS1, TGM2, AP3B1, PSMD1, MYCBP2, CPNE3, ACTR1A, NIBAN2, ZNF561, ACE, RICTOR, MOV10L1, ANXA4, SPAG17, GFPT1, ADH5, DARS1, VCL, EIF4G1, H1-0, STAU1, DDB1, RPL37A, RPL36, PHB1, AP1M2, SNRNP200, STIP1, RPL38, AHNAK2, CLEC4F, RNF20, MYH10, RPL9, MCM3, RPS27, AKAP13, TLN1, PDXDC1, SLC25A10, CP, RALB, PACS2, HNRNPA1, DSP, EEF1G, EIF3B, PYGB, RPS15A, PSMC4, EEF1A1, RPL13A, HMGB1, MYOCD, GRHPR, H2AZ2, WARS1, RPS8, OSTF1, NANS, RPS2, COPE, ANK3, HNRNPA3, H1-10, TMEM14C, DDX6, FH, EIF4A1, CAD, COL13A1, EIF2S2, RPS6, FSD1L, PUF60, DHX15, EEF1D, SND1, CCDC9, SLC25A24, TONSL, RPL14, TUBB6, GSTM3, AKAP9, PCLO, MYH11, LARP1, RAB31, SF3B3, APEX1, NPEPPS, COL4A2, KTN1, HSPA2, RPS14, MACF1, SPAG5, MACROD1, H1-3, ARF3, TOMM40, VIM, DNAH1, LTA4H, HMGB2, CISD2, MYO16, PRDX5, MCTS1, KYNU, EIF6, CACYBP, PSMD14, PRPF19, COPB1, LMNA, DNPEP, PSMB6, UQCR10, CAND1, PEAK1, ALDH1L1, PSMD12, IMMT, UBR4, EZR, HYDIN, ZFHX3, AP2A1, H1-2, GJA8, LARS1, ACACA, GOT2, GLO1, HSP90AA1, DCPH1, PSMB2, HADHB, XRN2, ARPC2, NDUFA9, NMT1, NHLRC2, HSPA1B, KRT9, SNRPD2, DST, LRBA, VPS33A, GPD2, SERBP1, STX16, GART, LLPH, UFD1, KPNB1, ACADL, RPL31, DLD, EIF4A3, PSIP1, PSMB4, AP2M1, ERH, H2AC12, MTHFD1, SRCAP, AFF2, HSPA4, DUOX1, CNDP2, KHDRBS1, TRIM28, YWHAH, DDX39A, ACTR2, BEX5, APRT, AKR1C2, PGAM1, RPS27L, SHMT2, DSTN, PAICS, RYR1, PPP2R2D, SLC25A1, PFKP, BUB3, UQCRFS1, MSH6, STOM, RBM14, FKBP3, PRMT5, SYNCRIP, CSE1L, GSN, ATP5F1C, CCPG1, DPP3, TARS1, MOGS, HIVEP3, DCAF6, PSMD5, EML1, RTKN2, RRBP1, TRIM4, LPXN, PARK7, MYOF, RPS25, EFTUD2, RPS29, DDX3X, MYO1C, RPL35A, CHTOP, ALG13, ECHS1, PPA2, MYEF2, HSD17B10, PIR, MTPN, CYFIP2, NQO1, CLIC3, RPL32, RPS24, CPSF6, PGD, XPNPEP1, EPRS1, TOMM70, RPS16, ELAVL1, NONO, SLC25A5, CNTRL, ACTN1, EIF5B, RPS20, RAB25, COPG1, DOCK2, ACOT9, GNPNAT1, PRDX3, CFL1, ARHGAP1, HNRNPM, RAB6A, HNRNPUL1, SEC23A, RAB2A, CACNA1G, CACNB2, PSMA6, RPL12, KRT77, ATP6V1A, PLEC, NBAS, AP1G1, MVD, RPL29, BRPF1, COPG2, NUTF2, MIA3, ARHGAP18, RARS1, CUL1, HMGA1, RPL27, ARPC3, NCBP1, STXBP3, EEF1B2, RAB5A, GUF1, SLTM, KRAS, EEF1A2, SLC1A5, SPOCK1, RBM8A, ABCE1, PCBP2, DHCR7, PSMB3, CHD8, ZNF749, THOP1, TDRD10, ZNF169, TMED2, GSTM4, TMEM200A, SPTAN1, CCT2, CAP1, EIF3F, CBX3, CRABP2, STARD10, GNB2, RMDN3, MYH9, RPL10, CAPNS1, MCM7, IQCN, POLR2A, PSMA3, PRPF8, EIF5A, TUBB3, DDX5, SAXO1, EEA1, IARS2, PTPA, CCT4, MASTL, RAB10, RCC1, SMS, ERC1, ARL8B, TUBB4A, RAB14, GOLPH3L, CMBL, MDN1, FKBP4, TARDBP, LPGAT1, GLRX3, CMPK1, COL2A1, PRMT1, ALYREF, CA2, DDX17, COXFA4, UPF1, CERS2, PRKACA, RRAS2, HSPH1, HPRT1, MYL6, TUBA3D, NRAS, EPG5, EIF2S3, ZMPSTE24, S100A11, SMARCC2, RPL35, MYO1B, ATP1B1, SAMM50, CDC37, UQCRC1, VDAC3, RPL8, CORO1C, EWSR1, TUBB2A, SFN, YWHAQ, IQGAP3, NT5C2, BZW1, UAP1, ATP2A1, STRAP, H2BC13, PTGES3, ARPC4, RUVBL1, CLSTN2, XPOT, GTF3C4, SAR1B, ACTB, OGDH, KRT32, RPL36AL, AIFM1, FLNA, RHOC, NAGK, RPL15, DNM2, GNAS, NOP58, RPL23A, VCP, PSMA4, PDCD6IP, HNRNPK, TXNRD1, GPRIN3, CCT6A, OLA1, DCXR, NAMPT, ZZEF1, CLIC1, ELAPOR1, ME1, RUVBL2, PPP2R1A, CBX5, RPL17, RAB18, ANXA5, DAPK1, EEF2, GBP3, ACLY, ACTR3, SLC13A4, ACO1, PRKDC, KMT2A, PSME1, GDI2, GATD3, PICALM, RPL6, BLTP1, PSMD3, TUBB, RPL11, G6PD, EIF3E, BSCL2, PABPC1, PSME3, ABCA2, GALK1, HP1BP3, RPLP0, RPS6KB1, RPL7A, FBP1, PGM2, PCNX1, HSPA1L, BRSK1, HNRNPF, RPS23, PSMD6, NHERF1, CORO1A, YWHAG, MYH14, AP3D1, RPL27A, VAPB, ARCN1, PSMB1, RTCB, CAPZB, PSMC3, ECI1, SAFB, ARF4, LGALS3, RPL24, RBM46, PRDX2, NDUFA13, IRS4, AK2, HDLBP, SNRPN, H4C16, MYBBP1A, FUS, PAPSS2, PRSS3, NUCLEOLIN, RPL3, COL5A3, PPP1CA, ZNF805, TMED7, CHD4, KRT79, UBE2V1, FLNC, ISOC1, SELENBP1, ESD, UBE2M, ARHGDIA, DAAM2, UTRN, RPL23, ADK, DNAJA2, H1-5, KRT8, AP1B1, RACK1, PSMB5, RPS11, EDC4, ATP6V1G2, CCT7, GGCT, RTN4, CLTCL1, DISP1, PSMD2, RAB7A, AP2B1, CCT8, RPL22, RAN, TUBB4B, PNP, H1-4, USP7, CAPN1, COPS3, YBX1, PDLIM3, SORD, ASH1L, SLC12A2, RPL7, NUMA1, RIC3, PTPN1, TPT1, SAR1A, RPL4, PTBP1, SPNS2, TFRC, ACOT7, TRIM25, ACTBL2, VAV2, WDR81, VAT1

Column: mmc11.xlsx-S3A_Comparison-Unnamed_3
Caption: Supplemental Data File S11
Genes (22): AKR1B10, PTGR1, S100A8, PTMA, PCMT1, ERO1A, RAB15, SET, BLVRB, SQSTM1, CTSE, VAPA, ANXA10, APOD, S100A7, LDHB, GSTP1, ANXA3, ERP44, HDGF, S100A9, ALDH3A1

Column: mmc11.xlsx-S3A_Comparison-Unnamed_5
Caption: Supplemental Data File S11
Genes (34): SURF4, UQCRC2, COX5A, NOMO1, FSCN1, ACSL3, SNRPD3, LMAN1, UFL1, RAC1, DERA, CKAP4, TPP1, NFS1, ATP5PD, RHOA, SRPRB, RCN1, PIGT, GAA, HSPA9, ACOT1, TSFM, SDHA, SPCS2, NPM1, CMC2, AGR3, MT-CO2, GNAI3, ATP5PO, PMPCB, MUC1, TPR

Column: mmc11.xlsx-S3A_Comparison-Unnamed_6
Caption: Supplemental Data File S11
Genes (120): SNRPD1, PRDX4, HNRNPA2B1, XRCC5, PC, ALDH18A1, ATP5PB, RAB1A, GAPDH, HNRNPD, CPT1A, ACAT1, HNRNPU, TPM3, PHB2, MGST1, ANXA2, TAGLN2, HYOU1, RPL10A, HACD3, ATP2A2, AHCY, MUC5B, ATP5F1A, FASN, PCCA, DHX9, BCAP31, ILF2, HSPD1, RPN1, AKR1C1, TCP1, SCD, HSPA8, ETFA, CCT5, COPA, TXN, ATP5F1B, PRDX6, ERP29, NNT, LRPPRC, PDIA6, TXNDC5, TMEM205, SLC25A11, TALDO1, PCCB, YWHAZ, TUFM, PKM, DCD, MTCH2, TRAP1, MLEC, HNRNPC, GANAB, S100P, MDH2, PPIB, EPPK1, MCCC1, ECH1, RTN3, SLC3A2, SERPINH1, RAB1B, LDHA, AGR2, AHNAK, UGGT1, IDH2, YWHAB, ACTN4, SFXN1, YWHAE, PDIA4, ATP1A1, CDC42, APMAP, IDH1, PGK1, HSP90AB1, ENO1, FLNB, ERLIN2, NME1, CS, PRDX1, CANX, STOML2, RPS7, RPN2, HK1, SLC25A6, HNRNPH1, TPI1, PDIA3, CLTC, RAB11A, PRKCSH, HSPA5, ESYT1, P4HB, CALR, VDAC1, S100A6, MCCC2, HSP90B1, ALDOA, CTSD, TKT, COX7A2, FAF2, ANXA1, PPIA, GPI
